Source: Rummagene, which extracts columns of genes from supplementary tables. Genes are given as human symbols even where the study used another organism, and not in the table's order.

Genes (14): IL21, BCL6, TCF4, IL2RB, CTSB, TSC1, NR4A1, TNFSF9, IL18, SEMA4A, CLUH, FNDC9, CD69, IFNAR1
Column: Table1.xlsx-RNAseq_3donor_genes_tpm-Unnamed_1

Paper: PMC12518231
